Paper: PMC3910540
Gene lists read by software from the paper's tables and supplementary files (Rummagene). Names were converted to human gene symbols, whatever the organism studied; row order is not kept.

Column: 725780.f1.xlsx-Table_S1-Genes_co-bound_By_OCT4_SOX2_and_NANOG_from_Table_S5_of_Supplemental_Data_for_Boyer_et_al
Caption: Supplementary Tables Table S1: 353 genes that are co-occupied by NANOG, OCT4 and SOX2 in human ES cells. Table S2: 145 genes encoding the TFs that target the core target genes. Table S3: 41 overlapping TFs between the 189 TFs set and the 145 TFs set. Table S4: A summary of the top 5 networks based on the combined gene set which is made up of the 353 core-bound genes and the 145 computationally predicted human ES cell related TF genes. Table S5: MYC target genes in human ES cells. Table S6: Human orthologs of the genes in the core module and the genes in the MYC-centered module in ES cells. Table S7: Top 5 pathways associated with the core module and the MYC module respectively.Supplementary Figures Figure S1: Important biological functions related to the 145 computationally predicted human ES cell related TF genes. Figure S2: Important pathways related to the 145 computationally predicted human ES cell related TF genes. Ratio: the ratio of the number of overlapping genes between two gene sets relative to the number of the genes included in the pathway. Figure S3: The network related to the combined gene set with the second highest score is core TFs centered. The combined gene set is made up of the 353 core-bound genes and the 145 computationally predicted human ES cell related TF genes. The core TFs are highlighted in red color. Figure S4: The network related to the combined gene set with the third highest score is TP53-centered. The combined gene set is made up of the 353 core-bound genes and the 145 computationally predicted human ES cell related TF genes. Figure S5: The network related to the MYC target genes with the highest score is MYC-centered. Figure S6: The network related to the MYC target genes with the second highest score is TP53-centered. Figure S7: Top network related to the core module. The three core TFs (in red) form hub nodes in the network. Figure S8: Top network related to the MYC module is MYC-centered  Click here for additional data file
Genes (301): SRSF4 TCF7L1 MTM1 CDK14 PHF8 NEUROG1 TOP2A GALNT8 CPT1A FOXD3 CACNA2D1 ADD3 CA4 MLLT10 KDR FGF1 MAB21L1 NUCKS1 YAF2 ADAMTSL1 CCN2 CDC14B CD82 COL12A1 USP44 GJA1 ATP6V1G1 DUSP6 KATNBL1 URM1 OLFML2A CDC7 DKK1 DUSP12 BHLHE22 NR6A1 ISL1 CA2 ASIC4 SOX2 H1-3 PLPP1 RIF1 GBX2 HHEX MYF5 RPS3A PPP2R3A PTPN2 CCL2 CSAD GRAP2 TFAP2C OTX1 LRRTM3 NAALAD2 FZD10 EPHA4 FGF2 SET CAVIN3 CDYL BMP7 H3C4 COMMD7 HOXB1 JUP GOLGA6A OSR2 OLIG3 HAND2 HOXC4 KIAA1143 CD99L2 CDK17 THBS2 PAX6 LBP JADE1 BRINP3 HAS2 FGFR1 H3C12 CPS1 NKX2-3 PTHLH TRIM22 ZEB2 SESN3 HESX1 FUS CSMD3 SKA2 BUB3 FOXB1 CHRNA1 PPP2R1B NR2E1 HOXB3 EOMES KAT6A LGI1 STAT3 KDM3A UBE2D3 SPAG6 HMCN1 H1-5 RBM22 RASGRF2 CABLES1 H4C6 PRAC1 SLC24A2 IER5L ADRA1A ICMT PARG UBR5 TRIM24 EPHA1 COMMD3 NKX2-1 DLX4 SMIM3 FEZF2 PDE10A HBG2 PROX1 TCF20 ADAMTS16 LRRN1 SOX5 IFIH1 LBX1 XCL1 NANOG H2AC17 GLI3 RPS18 REST H4C16 SLC44A1 H4C5 MAN2C1 NEBL DPYSL3 SLC30A1 GALNT3 IRX2 OGA ZIC5 APOBEC3G STEAP2 PNISR LONRF3 PIPOX LHX2 KANK1 TLE3 OBI1 FOXO1 ORC1 C7orf33 GNG10 RHD ANKRD1 TBX5 AASDH SMARCAD1 FERD3L WDR49 TIMM23 GTPBP3 BDH1 KLHL5 SKIL ZIC3 NKX2-2 USP7 ESX1 H4C13 KLF5 HMG20A INSM1 H2BC17 LHX5 TALDO1 SFRP2 JPT1 LRAT DACH1 SLC60A2 RNF24 LRRC2 ROR1 GAD2 ARSD MED12 FGFR2 SULF1 KIF15 SFRP1 FBXW11 BUB1B DPPA4 SPRED1 DMRT1 NFIX LINGO1 TAF12 TNRC6A VPS52 POLR3G LY96 B3GALT4 ENPP2 TRIM5 SLC24A3 HAND1 LARGE1 HBG1 DTNA OR5AR1 SALL1 SPAG9 ONECUT1 FAM180A GCNT2 ARID1B NPAS3 MSC PDX1 SGMS1 FRAT2 ME3 PRDM14 POU5F1 EN1 LAMA4 PTF1A DLX5 RAB5A KCNN2 ZFP36L1 RORB PREX2 GRAMD2B KITLG LRFN3 OTP ST6GAL2 ZIC4 SHROOM3 PPP1R17 INHA H4C14 CRIPTO DHRS3 LEFTY2 ANO8 PDCL ZFHX3 EXOSC9 FEZ1 TBL1XR1 DPYSL2 H3C11 SNRPN IFI16 GSC ATAD2 IL2RG WDR36 TNC SEMA3A SYNPR BAMBI ZIC2 NR4A2 RIC8B NFE2L3 CAPZA2 TAL1 DHDDS FLI1 TSC22D1 HSCB LHPP OLFML3 H2AJ NFIA SPIC RAD54B SHC3 JARID2 GRHL2 FOXA2 DLX1 ZIC1 MEIS1

Column: 725780.f1.xlsx-Table_S2-Genes_encoding_the_TFs_that_target_the_core_target_genes
Genes (145): EGR3 NFE2 HSF1 RFX1 TAL1 EGR4 MEIS1 STAT3 HOXA3 RUNX1 POU6F1 JUN CEBPA STAT5B OR5I1 TGIF1 TCF4 NHLH1 YY1 PAX6 STAT1 CCDC6 HLF ZEB1 HAND1 HSF2 RREB1 NKX3-1 MYOD1 MAFG PAX4 HOXA9 MEF2A BPTF HBA2 LMO2 PITX2 BACH2 FOXD1 IRF1 FOXQ1 FOXA2 SOX9 MYB EGR2 PPARG EBF1 PSMC5 FOXC1 FOXI1 CR1 ARID5B REST ESR1 NONO FOXJ2 POU2F1 DDIT3 MSX1 PAX3 FOXD3 ACTR1A SOAT1 HNF4A STAT5A FOXO3 IKZF1 NR3C1 GATA6 FOXO1 MYCN GATA3 TBP GATA2 EREG CPEB1 ZIC1 MECOM TCF3 CEBPB AHR LHX3 PLAU MAX REPIN1 NFKB1 HENMT1 KCNN4 APOBEC2 FOXO4 CDC5L HTT MZF1 IRF2 NFE2L1 SLC22A1 SOX5 POU3F2 RPS8 CUX1 NFIL3 BACH1 PLXNA2 XBP1 SPZ1 MDM2 NR2F2 HMX1 ARNT RAB11FIP3 ZBTB6 ALX1 FOXL1 EN1 MYC IRF7 GATA1 PAX5 TRAF4 PPARA NR6A1 SREBF1 NF1 PAX2 SRY VSX2 GTF3A TP53 CREB1 PBX1 HNF1A SP1 ZIC3 ZNF513 CNTN2 ATF6 TLX2 FOXF2 ANGPTL1 PATZ1 SRF GCLC ZBTB18 GFI1 IL10

Column: 725780.f1.xlsx-Table_S3-Overlapping_TFs_between_the_189_TFs_set_and_the_145_TFs_set
Genes (41): TLX2 GATA2 MYCN MYB GATA6 PAX6 HAND1 GATA3 TGIF1 TP53 JUN ZIC3 MEIS1 POU2F1 TCF3 PAX5 GATA1 MYC REST SRF ARID5B TCF4 STAT1 FOXD3 PAX3 CUX1 EBF1 NFE2L1 HNF1A ZEB1 NFKB1 HOXA9 POU3F2 SPZ1 STAT3 ZIC1 RFX1 TAL1 PAX2 SRY FOXO1

Column: 725780.f1.xlsx-Table_S5-MYC_target_genes_in_human_ES_cells_Ji_Wu_et_al_2011
Genes (364): ABCC4 SYT4 PHB1 DDX20 SET DKC1 GNL3 COL5A3 CCDC86 CCL26 ABCE1 ABHD12 MTERF1 HELLS GOLGA4 S100A11 COG8 RSL1D1 FAM162A INO80D HEBP1 CGA MXD1 GART GRHL2 KPTN METTL13 EDEM3 NOL8 NUDC MAK16 SCLY ADAT2 ARID4A SINHCAF CLK4 PRPS1 NOB1 HNRNPD JAG1 ANKMY2 SYBU PSD3 FAM216A BYSL DHX9 PROK2 TEAD4 CCT3 ZFP69B TUBB2B PRR22 DDX43 SRM NMNAT2 LIPT1 PRDM10 TARS1 ZNF18 RNASEK PGK1 MRPL3 FOXA3 ERH PMAIP1 ZNF552 HSP90AB1 SURF2 TMEM132D FOXRED2 TNPO3 MCM10 CDCA7L SNRPD3 POLE3 SCYL2 TRA2B YWHAG GNG12 SLC38A1 KAZALD1 CEBPZ NOS1AP GEMIN4 RHOC MCM3 NUDT10 FOSL2 TP53 RIOK2 SLIRP ACADVL CAPS POLR3K SCAF8 BACH1 BMP2 CYP27B1 MCM7 APEX1 CNBP VPS37A MPC1 NDUFAF4 TGFB1 LIN28A SLC38A5 RCBTB2 FBXO8 SUGT1 MCM6 LRRC2 PIF1 PPFIBP1 CD55 TNFRSF8 SRSF7 SERBP1 CYCS EPB41L4B IGSF3 H2BC12 MRTO4 POLH CITED2 SAMD8 RRP12 DDIAS SLC19A2 LRFN5 CLDN10 EIF5A2 NCOA7 OTX2 RRM2 JAM2 ALKBH8 KLHL3 CENPV GRWD1 MRPS9 CGAS PIK3R3 CYFIP1 HSPA8 CCDC77 NOL6 GTF3C4 CLK1 IRF2BP2 SLCO5A1 CDC25A RRS1 CCDC186 NUCLEOLIN RBBP4 TXNDC17 DDX21 RBM15 SUPT16H SLC11A2 UBE2S SP5 SAP30L ZNF655 GLI1 TOMM40 ZFP36L1 EPS15 GSE1 IL23A FXYD6 SH3BP4 VPS13B FBL NECTIN1 NUS1 LUC7L3 MANBA ZNF510 LMNA DHX15 CCDC191 GINS1 ANXA2 RBM12 TMEM68 MAD2L2 POLR1G MDN1 SDCBP2 RUVBL1 ZNF3 NDUFB10 SOX2 METTL1 NOP16 RGS16 CCNJ CPVL WDR74 SCARB1 B3GALT4 ACYP1 TSR1 ESPNL ZNF551 PAICS WDR3 ZNF691 ECE2 POLR1B TLE4 ILF3 PPAT PPRC1 YJU2 XYLT1 PLEKHF2 NOLC1 SYNCRIP ACAA1 GDAP2 WNT5A SLC1A5 SLC49A4 SDAD1 CCDC47 TCIRG1 DCAF13 SNRNP25 HMGN3 IVNS1ABP AKT3 DLGAP5 UROD DKKL1 APOM SRSF6 DTL DHX33 SPRY1 DVL2 NPM1 NOL11 WDR35 WNT5B FASTKD2 CR1 TSPAN33 PINX1 KRT35 GAR1 PES1 WDR33 MTFP1 XPO1 ABCB10 METTL8 PHF14 ZNF239 FOXP3 PAK1IP1 KPNB1 METTL2B PFAS STC2 SEPHS1 ESYT2 HNRNPDL PELP1 NPR1 TMEM9B EDNRA ST6GAL1 G3BP1 BMPR2 SFRP2 SURF6 UTP14A RPRD1B ZKSCAN5 MLLT10 ARRDC3 NIFK HEY2 GALNT6 DBN1 RFX3 SPOPL NDUFAF2 H4C4 RDH8 USP2 TFE3 UTP20 CPXM1 TRIM39 LARS1 ARHGAP9 PARN FBXO15 SNU13 BMP4 CHST10 DPYSL3 WDR75 HDHD5 PPP1R13L ZNF180 SMARCC1 H2AC13 CTTN MID1IP1 EIF3B PDF RAB17 SLC1A3 SWSAP1 UTP23 NAT10 THBS2 ANAPC1 ZBTB44 DYDC2 FEN1 TRIM65 UBLCP1 CALN1 FGFBP3 RANBP1 SDC1 DDX42 SSBP1 DLX5 PTMA LRAT HIVEP1 TEAD2 TSPAN14 C2CD2L E2F8 ACBD5 ZNF665 PGM2 LAPTM4B TRMT112 MYBBP1A FUS CISD1 GPATCH4 JPH1 LRRC3B TMF1 PRIMA1 JADE1 MAT2A NUTM1 NABP1 UNG ZWILCH GUCD1 ANKS1A CRIPTO

Column: 725780.f1.xlsx-Table_S6-Human_orthologs_of_the_genes_in_the_core_module_and_the_genes_in_the_MYC-centered_module_in_ES_cells_Kim_Woo_et_al_2010
Genes (74): GPA33 SULF2 CD38 FN1 CBX7 PPP1R15B TRIB3 SFRP1 ZIC5 DST UCK2 ANP32A MYCN REST CASQ2 SPRY2 DLL1 CHD9 MYBL2 TCF3 TPD52 CRMP1 DYRK3 MAP4K4 JAM2 CRIPTO EVX1 NANOG ZIC2 CBX1 KIFC3 TRIM25 TBL1XR1 COBL MSH6 LEFTY2 PLSCR1 LRRC2 HOXB13 KLF9 GJA1 UPP1 FBXO15 RHOF PIPOX KLF2 ZFP42 MLLT6 IFITM2 ASXL1 RARG SLC20A1 PGAP6 SOCS3 GJB3 TCEA3 AGTRAP CAMK2N1 SOCS2 ZFP36L1 SOX13 IL6ST TBC1D13 ITGA9 RBBP5 SOX2 NFKBIA PHC1 RPS19 LRIF1 NODAL CMKLR2 RBM14 POU5F1

Column: 725780.f1.xlsx-Table_S6-Unnamed_1
Genes (354): TOE1 NDUFA13 COX8A ZMYND12 SARS2 SUPV3L1 SF3B3 CBX3 ST13 HMMR TCP1 MRPS30 TOMM20 COX5A HNRNPA1 RPS11 GDF9 RGS14 ANAPC10 RPL23 PLK4 RACK1 NT5C3A CCT3 GTF2IRD2B HSPE1 RPS27L CDT1 FCHSD2 ATP5IF1 SF3A1 PRDX1 MRPL12 LNPEP CACYBP POGLUT2 SAMD10 GNPAT PAICS AHI1 RPS3 MSH4 ZFP36L2 MMP14 RPL18 TAF15 CCNI INCENP BIRC2 FASTKD4 PPID MRPL50 DNAJC8 TBC1D17 SLC25A10 LUC7L BABAM2 ATP5F1E XRN2 ARFRP1 RRS1 UBQLN4 LAMTOR2 PTBP1 MCM4 ATP5MC2 ENO3 RNMT SMARCAD1 LRRC40 FNBP4 SUZ12 JUNB MRPL18 RPS14 SOD1 BRD8 SLC6A9 MUTYH PIDD1 HDLBP EEF1A1 DARS1 DHX9 AKT1S1 SLC33A1 TIMM9 AAAS KCNK5 NEK8 AMD1 DDX54 MRPL17 IPO7 SLC3A2 NOP2 RDH10 TRMT10A TCEA1 ADSL PRPF19 CANX HNRNPM RLBP1 CCT4 RBKS RPS27A WEE1 CNOT4 NFE2L1 PLEKHJ1 MCM6 LDHA AMH ATP5F1C CCT8 NFKBIL1 ATP6V1F SS18 RPS25 NME1 HNRNPR POP7 DDX17 LSM2 SLC9A8 TRIM8 EPRS1 KCTD9 MCM5 PPP1R15B PNN STC2 TRAPPC4 GAR1 ZCCHC7 RANBP2 RNF4 HNRNPA2B1 EIF3B TIAL1 ATF7 NOLC1 OSGEP MRPS12 NOP56 ZNHIT2 PMF1 SNRPA1 SP1 UNG AGPAT5 LAPTM4A KIF20A G3BP1 CSNK2A1 ERH ZGPAT RPL32 ZNHIT1 SNRPA DDB1 BIVM BRIX1 CLNS1A ATAD2 EEF1B2 PASK RPLP1 MIS12 IARS1 ELK4 SF3A2 RCC1L SLC7A6 POLR3B DLST ZBTB37 CHCHD1 ADPGK DBR1 ATIC DNAJB4 ADHFE1 CCT7 FN1 EEF2 DBT B3GNT7 MAF1 ADH5 UBE2I LMLN XPO5 NUCLEOLIN SNX5 RPLP2 JMJD6 EXOSC1 MYO1G ARMC8 MAT2B NDUFS1 PRPF38B MTHFD1 GMPS IPMK TRIP13 AURKB RPS24 NDOR1 RPL7 EIF5A HSPA14 PPCS ALAD KBTBD3 SNRPE RPL14 TRMT2A PPAN PRKDC TNFAIP1 IFRD1 TACC3 SGO2 IMP4 MANF GTF3C4 ILF3 ARV1 NVL HSPD1 ABCE1 AEN HNRNPH1 HSD17B12 ZDHHC16 MRPL49 MRPL36 PLA2G6 CFL1 S100A13 RAB25 AASDHPPT SRSF1 PTPA NUTF2 GMFB DERL2 CCND1 DDX5 RNF41 NDUFS6 GNAS DTL ANKRD10 MAP3K12 ESPL1 RAF1 ATF4 VPS16 HELLS MRPL57 ELP1 MRPS28 KIN CNIH4 TRNT1 KIFC1 RPL28 CSDE1 NPM1 PSAT1 EBNA1BP2 CETN3 RPL35A PNPLA2 DCAF11 ANP32B ATAD3A NUP50 EWSR1 NSUN5 SEH1L SLBP UTP4 RPL23A COG4 SLC5A5 RAB34 MMAA SESN2 TARBP2 TOPORS FUBP1 TRAPPC6B ABCB8 THRAP3 RCC1 DYNC2I2 TNPO3 RPL37 SPHK2 HMGA1 PIGW BCLAF1 RAD1 PPP1R7 RAD50 PLIN3 CSTF1 TUBA3C QTRT2 CBX5 POLH RPS19 EIF2S2 TAF12 TM9SF4 RPS13 MUS81 PFN1 RPS12 EIF4A2 LRSAM1 RPL3 STX12 RRM2 LMAN2 CDK4 MAN1B1 PSME3 RTCA RANBP1 SCAMP4 PRKAB1 NACA KLF16 IP6K1 NFYC SOS1 DDX31 CRAT SUMF1 DPH3 PCBP1 SLC16A1 EIF3A MTHFD1L NMD3 PLOD3 CLPP BLM
